Paper: PMC6375638
Gene lists read by software from the paper's tables and supplementary files (Rummagene). Names were converted to human gene symbols, whatever the organism studied; row order is not kept.

Column: pgen.1007952.s008.docx-0-Antibody
Caption: as previously described [40]. Primary antibodies that were used for immunofluorescence were listed in **S1 Table**  Primary antibodies used in the study.(DOCX)  Click here for additional data file
Genes (14): ACTB, ATR, DMC1, MEIOB, MSH4, RAD51, RPA1, RPA2, RPA3, SPATA22, SYCP1, SYCP2, SYCP3, TEX11
